Paper: PMC7862909
Source: Rummagene, which extracts columns of genes from supplementary tables. Genes are given as human symbols even where the study used another organism, and not in the table's order.

Column: mmc2.xlsx-POS_NORM_300-GeneSymbol
Caption: Finally, in S3, GATA1 and KLF1 target genes are enriched (Figures S1C and S1D, **Table S1**)  Table S1. Top 300 Upregulated Genes in Each ERP Population
Genes (787): AADAC, ABCA4, ABCB5, ABCG1, ABCG2, ABTB3, ACADL, ACE2, ACHE, ACKR3, ACOT1, ACOT4, ACSL6, ACTG2, ACY3, ADAM19, ADAM23, ADAMTS3, ADAMTS5, ADGRF1, ADGRG6, ADORA2B, ADRA1D, AHSP, AKAP4, AKR1B10, AKR1B15, AKR1C1, AKR1C2, ALAS2, ALDH1L1, AMHR2, AMIGO2, ANGPTL2, ANKRD2, ANKRD33, ANXA8, AOAH, AP1S3, APLNR, APOB, AQP1, AQP2, AQP9, AREG, ARG1, ARHGAP24, ARHGAP39, ARHGEF25, ARHGEF37, ARSI, ARSJ, ART4, ASAH2B, ASGR2, ASS1, ATP1B2, ATP1B4, ATP2B2, ATRNL1, AVP, B3GNT9, B4GALNT4, BAALC, BCL11B, BCL2A1, BEND4, BEND5, BEX5, BFSP1, BGN, BHLHE41, BIK, BLK, BLNK, BMP5, BRINP3, BTN2A2, C12orf56, C1QTNF4, C2CD4B, C8G, CACNA1H, CACNG7, CALB1, CALB2, CALN1, CALR3, CASP12, CATIP, CAV2, CBARP, CCDC149, CCDC184, CCDC74A, CCDC80, CCL1, CCL20, CCN1, CCNI2, CD14, CD19, CD1C, CD200, CD22, CD274, CD276, CD28, CD300E, CD34, CD38, CD3E, CD5, CD6, CD7, CD79A, CD79B, CD86, CD93, CDA, CDH11, CDH17, CDH9, CDK15, CELA2A, CELA2B, CELF3, CEP295NL, CFI, CFP, CHD7, CHMP4C, CHN1, CHRD, CHRDL1, CHRM3, CHST15, CIMAP3, CKLF, CLCN5, CLDN10, CLDN11, CLEC4E, CLEC7A, CLEC9A, CLMN, CLNK, CLSTN2, CMBL, CNKSR3, CNMD, CNTNAP4, COL12A1, COL1A1, COL1A2, COL3A1, COLEC12, COXFA4L3, CPE, CPEB4, CPED1, CR1L, CRABP1, CREB3L1, CRIM1, CRYAB, CRYBA4, CRYBB1, CRYGD, CSDC2, CSF1, CSF2, CSF3R, CSNK1A1L, CSPG4, CSRP3, CST6, CTAGE9, CTSE, CUX2, CXCL12, CXCL16, CXCL9, CXCR3, CXCR5, CYP1A1, CYP27A1, CYP3A5, CYP4F11, CYP4F3, CYP4F8, CYYR1, DCBLD1, DCLK1, DDR2, DGKB, DIP2B, DIXDC1, DLC1, DNAAF19, DNALI1, DPT, DRC11, DUSP15, DYTN, EBF4, EFHB, EFNA5, EGR3, ELAVL4, ELF3, ELN, ELOVL2, EML1, EMP2, EMX2, ENPP3, ENTHD1, ENTPD3, EPB41L1, EPB41L4B, EPB42, EPS8L3, EREG, ERFE, ERG, ESRP2, ETNK2, ETV1, EXTL3, F2RL1, FAM78B, FAM89A, FASLG, FAT4, FAXC, FBN1, FBXO16, FCMR, FCN1, FCRL5, FFAR2, FGD5, FGF13, FGF7, FGR, FHDC1, FHL1, FKBP5, FLNC, FLT1, FLT3, FN1, FNDC4, FOXC1, FOXF2, FOXO6, FOXS1, FPR1, FREY1, FRK, FSD1, FST, FUCA2, FUT7, FXYD6, GABRE, GAL, GALE, GALM, GALNT13, GAS1, GAS2L2, GATA3, GBE1, GBP4, GBP5, GCSAML, GDF11, GDF15, GDNF, GEM, GFRA2, GHR, GIMAP7, GJA1, GJA5, GJD3, GK2, GLI3, GLT1D1, GLYATL2, GNAO1, GPA33, GPC4, GPR153, GPR84, GPRIN1, GPRIN3, GRAMD2B, GRIA3, GRIK2, GUCY2F, GULP1, GYPA, GYPB, GZMA, H3-5, HAS1, HBA1, HBA2, HBB, HBE1, HBEGF, HBG1, HBG2, HBM, HBZ, HCAR2, HCAR3, HCN4, HEMGN, HEPACAM2, HEPH, HES1, HES4, HEY1, HFE, HID1, HLF, HMCN1, HMGCLL1, HMGCS1, HNF4A, HOPX, HOXC10, HOXC11, HOXC13, HOXC4, HOXC5, HOXC6, HOXC8, HOXC9, HOXD4, HOXD8, HOXD9, HPD, HPGD, HRH2, HSD17B12, HSD3B2, HTR1D, ICOS, ICOSLG, IFI44L, IFNLR1, IGDCC4, IGF1, IGF2, IGFL2, IGLL5, IL12B, IL1RAPL1, INA, INSL3, INSYN1, IRF4, IRF8, IRGM, IRX2, ITGA11, ITLN1, JAK3, JAML, JCHAIN, JPH2, KCNA3, KCNH8, KCNK1, KCNK17, KCNMB1, KDELR3, KHDRBS2, KHK, KIF26A, KIF5A, KIT, KLF12, KLF2, KLHDC8A, KRT15, KRT19, KRT4, KRT77, LARGE2, LAX1, LCK, LDB3, LDLRAD3, LGALS2, LHB, LKAAEAR1, LMO3, LMOD1, LOC728392, LOXHD1, LPAR5, LPL, LRRC4B, LRRC8E, LRRN1, LSP1, LY86, MAB21L2, MAFB, MAL, MANEAL, MAOB, MASP1, MCOLN2, MDK, MEDAG, MEGF6, MEI4, MFAP2, MGST1, MID2, MIPEP, MITF, MMP13, MMP9, MN1, MPEG1, MPZL2, MRGPRE, MS4A1, MS4A14, MSR1, MYCN, MYEOV, MYO1C, MYO5C, MYO7B, MYOF, MYOZ3, MYRIP, MZB1, NAB2, NALF2, NAT16, NATD1, NAV3, NCR3LG1, NECTIN3, NEGR1, NFAM1, NFATC1, NGF, NHSL3, NIBAN2, NIBAN3, NLRP1, NLRP3, NMNAT2, NOD2, NOG, NOL4, NOX4, NPAS4, NPDC1, NPTX1, NR2F1, NR2F2, NR4A3, NSG1, NSG2, NSUN7, NTS, NUDT10, NUDT11, NUP62CL, OAS1, OAS2, OLFML3, OMP, OR1F1, OR2A4, OR52A5, OR6K3, OSBPL3, OSBPL6, P2RX6, PABPC4L, PAGE2B, PALM2AKAP2, PAQR9, PARVA, PAX5, PCDH1, PCDH18, PCDH19, PCDH7, PCDHGC3, PCK1, PCLO, PCNX2, PCSK9, PDE11A, PDE4B, PDLIM4, PDZK1IP1, PDZRN3, PERP, PGBD5, PHACTR2, PHETA1, PHOSPHO1, PI15, PID1, PIERCE1, PIH1D2, PIK3R5, PKNOX2, PLBD1, PLCD3, PLCL1, PLEKHH3, PLPP1, PLXNB3, PMP22, PNLIP, PON3, POSTN, POTEF, POTEI, POTEM, PPARG, PPM1E, PPP1R16B, PPP1R1A, PPP1R26, PRAG1, PRDM16, PREX2, PRMT8, PROKR1, PROM1, PRPS1L1, PRR9, PRRX1, PRSS16, PRSS2, PTGDR, PTGER1, PTGER3, PTHLH, PTPN3, PTPN7, PTPRB, PTPRD, PTPRF, PTPRH, PTPRR, PXDN, PYHIN1, RAB20, RAB3IL1, RAB6C, RAET1E, RAMP2, RAP1GAP, RASL12, RBP7, REM1, RFPL2, RGMA, RGS1, RGS20, RHCE, RHD, RND3, RNF150, RNF222, ROBO2, ROBO4, RORB, RPL10L, RPL3L, RPS6KA6, RSPO3, RTP3, RUBCNL, RUNDC3A, S100A12, S100A2, S100A8, S100A9, S100B, S100Z, S1PR5, SACK1G, SACK1H, SAMD15, SAMD5, SAMD7, SATB2, SCG2, SCGB1A1, SCML4, SCN1A, SDC3, SDK1, SDK2, SEC14L2, SEC14L3, SEC14L4, SELENBP1, SELL, SEMA3E, SEMA5A, SEPTIN10, SERPINA1, SERPINE1, SERTAD4, SETBP1, SEZ6L, SGCD, SH2B2, SH3RF2, SH3RF3, SHANK3, SHC4, SHD, SHOX2, SIGLEC6, SIGLEC9, SIT1, SIX1, SIX5, SLC10A4, SLC15A3, SLC16A2, SLC25A37, SLC30A10, SLC30A2, SLC37A2, SLC38A11, SLC39A11, SLC4A1, SLC6A19, SLC6A8, SLC6A9, SLC7A3, SLC8A1, SLCO2B1, SLCO4C1, SLFN14, SLFN5, SLITRK6, SMARCA1, SNAI2, SNCG, SOD3, SORL1, SOWAHA, SOX13, SOX6, SPINK2, SPOCK2, SPR, SPRED2, SPRY4, SRPX2, ST14, STAB1, STAC2, STARD13, STON2, SULF2, SUMO4, SUSD4, SYCP1, SYNPO2L, SYT1, SYT12, SYT13, SYTL2, TAF1L, TAMALIN, TANC1, TBC1D4, TBC1D9, TBL1Y, TBX15, TBX18, TCEAL5, TCL1A, TCN1, TCP11L2, TEAD3, TEX15, TEX9, TFAP2A, TGFBI, THBS2, TIE1, TIGD4, TIMP1, TLCD4, TLR2, TLR5, TMC5, TMCC2, TMEM150C, TMEM176A, TMEM176B, TMEM198, TMEM200A, TMEM233, TMEM238L, TMEM47, TMIGD2, TMPRSS4, TMTC2, TNFAIP2, TNFRSF10A, TNFRSF12A, TNFRSF9, TNFSF18, TNFSF8, TNNI2, TNNT2, TNR, TNS1, TNXB, TOM1L1, TPBG, TPSAB1, TPSB2, TPSD1, TPST2, TRABD2B, TRAM2, TREM1, TRH, TRIM10, TRIM67, TRIM71, TRPC4, TSPAN6, TSPO2, TTC24, TTC39A, TWIST1, TWIST2, TXNDC2, UMODL1, UPP1, VGF, VGLL3, VIPR1, VNN2, VWA5A, WDFY4, WLS, WNT5B, WT1, WWC2, XAGE2, XCL1, XCL2, XDH, XIRP1, YAP1, YPEL4, ZAP70, ZBP1, ZBTB32, ZDHHC15, ZFHX4, ZNF135, ZNF365, ZNF396, ZNF662, ZNF831, ZPLD1, ZSCAN1
